Source: Rummagene, which extracts columns of genes from supplementary tables. Genes are given as human symbols even where the study used another organism, and not in the table's order.

Genes (9): ADCYAP1R1, ASL, GAD2, GAPDH, SLC32A1, SLC6A11, SLC6A13, VIPR1, VIPR2
Column: 12974_2022_Article_2639.nxml--Protein
Caption: as described elsewhere [39]. Thermal-cycling parameters were set as follows: initial activation (95 °C, **1**)  Oligonucleotide primers used for qPCR and RT-qPCR based on SYBR GreenASLBAG1*GAPDHSAG1*B1*GAD65GAD67GAT-1GAT-2GAT-3VGATPAC1RVPAC1RVPAC2R

Paper: PMC9675261
